Paper: PMC6547541 (part 7 of 20)
Source: Rummagene, which extracts columns of genes from supplementary tables. Genes are given as human symbols even where the study used another organism, and not in the table's order.

Column: 13059_2019_1713_MOESM2_ESM.xlsx-Eig_UP-Unnamed_14
Caption: regulatory changes that are invisible to current analytical approaches. Thus, we generated healthy and T**2**  MSigDB enrichments for gene sets with altered centrality. (XLSX 14300 kb)
Genes (135): RAB26, TSPYL2, TMPRSS3, NFASC, KCNMA1, DUSP26, CTSH, CCL20, EFNA1, UNC13A, TCEAL2, CITED4, VEPH1, NCK2, PSORS1C1, OSGIN1, IFIT2, SRF, WFS1, SHMT1, ENPP2, LARP1, FGD2, GRB7, KRT8, HLA-DMB, RGS11, LRRC8E, DUSP1, GSTK1, SV2A, NIPAL1, DNM1, SSH3, UGT2B17, HLA-DQA2, NOVA1, DNM2, IFITM3, ZBTB42, LPCAT2, PTPRN, RUNDC3A, ZNF90, CLDN14, EDN2, TESC, LIN7B, HLA-DRB5, PYCARD, TXN, SCNN1A, CYP2C18, SYP, CD74, IER2, NEUROD1, GCOM1, RCC2, SIGIRR, VWC2L, FZD8, TUBB4A, POU2F3, RIPPLY2, RGS3, PRSS21, SFRP5, HLA-DRB1, KCNQ4, PRSS22, STAP2, EPS8L3, TAX1BP3, SLC38A3, RHBDF1, CLDN4, DEFB1, MESP2, NR6A1, SLC47A1, RASSF9, RRAS, PSME1, MGAT4B, HAGHL, PPP1R14B, GPR108, SYT7, PROM2, MTFP1, WDR72, EPHB6, RILP, HLA-DOA, SPNS2, PF4, PSD, TRIOBP, CNTN1, RIMBP2, RGMA, LGALS9, C6, TRIM6, GATM, RHBDL2, DCTPP1, KCNJ16, RALY, HLA-DQB1, PIGR, DDX25, DAB2IP, GSTP1, MYT1L, FAHD1, SPTBN4, UGT2B15, MYT1, TMC6, TMSB4X, TCN1, SCHIP1, GALNT4, GNAO1, SBK1, NKX2-2, HLA-DPA1, MUC20, HSPG2, HLA-DRA, ZFP36L2, GMNN, DBNDD1

Column: 13059_2019_1713_MOESM2_ESM.xlsx-Eig_UP-Unnamed_15
Caption: regulatory changes that are invisible to current analytical approaches. Thus, we generated healthy and T**2**  MSigDB enrichments for gene sets with altered centrality. (XLSX 14300 kb)
Genes (127): UGT2B15, TCEAL2, SFRP5, PYCARD, IER2, GSTK1, FZD8, CTSH, DNM2, KCNQ4, PTPRN, MESP2, HSPG2, IFIT2, KCNMA1, HLA-DRB1, RALY, IFITM3, PSME1, SYT7, STAP2, TRIOBP, SIGIRR, GNAO1, TMEM63A, SRF, GCOM1, HLA-DRB5, MYT1, HLA-DRA, SBK1, NIBAN2, RCC2, MGAT4B, LARP1, DNM1, RGS3, NIPAL1, KCNJ16, HLA-DQA2, DUSP26, SLC38A3, CNTN1, TAX1BP3, RHBDL2, SPATA12, GALNT4, HLA-DMB, NCK2, GSTP1, SLC47A1, FRMD3, CIITA, TMC6, EFNA1, ZFP36L2, LRRC8E, TMSB4X, SYP, SCHIP1, DEFB1, DUSP1, NKX2-2, EDN2, MEIS3, SCNN1A, LGALS9, SV2A, GATM, ZNF90, FAHD1, TSPYL2, HLA-DPA1, CYP2C18, RHBDF1, NFASC, RASSF9, HLA-DQB1, MYT1L, MUC20, PSORS1C1, NEUROD1, SSH3, TRIM6, FGD2, PRSS21, TXN, GRB7, RGMA, DAB2IP, CD74, TESC, PIGR, EPHB6, VWC2L, CLDN4, PROM2, LIN7B, TMPRSS3, RAB26, RIPPLY2, NOVA1, MTFP1, SPTBN4, SPNS2, POU2F3, WFS1, RRAS, SULT1C4, PPP1R14B, LPCAT2, RGS11, NR6A1, UNC13A, RILP, VEPH1, GMNN, SHMT1, KRT8, DDX25, HLA-DOA, CHAF1B, PF4, UGT2B17, RUNDC3A, TUBB4A, ENPP2

Column: 13059_2019_1713_MOESM2_ESM.xlsx-Eig_UP-Unnamed_16
Caption: regulatory changes that are invisible to current analytical approaches. Thus, we generated healthy and T**2**  MSigDB enrichments for gene sets with altered centrality. (XLSX 14300 kb)
Genes (115): ZFP36L2, SCNN1A, LARP1, FGD2, NEUROD1, KRT8, OSGIN1, LGALS9, SRF, SHMT1, TRIM6, LPCAT2, GSTK1, MYT1L, HLA-DPA1, EFNA1, RIMBP2, SLC38A3, HLA-DQA2, UGT2B15, TESC, CNTN1, RHBDF1, SIGIRR, KCNQ4, TAX1BP3, IFITM3, RASSF9, TSPYL2, POU2F3, CELF6, TCEAL2, HSPG2, TXN, RGS3, EDN2, CIITA, NCK2, PSME1, TUBB4A, UGT2B17, GATM, RAB26, HLA-DOA, DUSP1, SBK1, PYCARD, RILP, ZNF90, PRSS21, SYP, TRIOBP, MUC20, TMEM63A, PPP1R14B, DAB2IP, HLA-DQB1, ZBTB42, DUSP26, NR6A1, IER2, NIPAL1, NFASC, EPHB6, SLC47A1, GRB7, HLA-DRB5, RHBDL2, PSD, DNM2, PF4, MYT1, TMPRSS3, WDR72, GNAO1, HLA-DRB1, WFS1, SV2A, TMC6, FZD8, VWC2L, RCC2, SFRP5, IFIT2, PTPRN, RUNDC3A, NOVA1, PRSS22, SPNS2, GMNN, MESP2, ENPP2, SSH3, KCNMA1, SCHIP1, PROM2, STAP2, MEIS3, RRAS, PIGR, RIPPLY2, MTFP1, NKX2-2, DCTPP1, DEFB1, UNC13A, TCN1, TMSB4X, HLA-DRA, CTSH, SYT7, RGS11, DNM1, SPTBN4, GSTP1

Column: 13059_2019_1713_MOESM2_ESM.xlsx-Eig_UP-Unnamed_17
Caption: regulatory changes that are invisible to current analytical approaches. Thus, we generated healthy and T**2**  MSigDB enrichments for gene sets with altered centrality. (XLSX 14300 kb)
Genes (107): NEUROD1, NOVA1, FRMD3, SFRP5, PYCARD, SCHIP1, PSME1, KCNMA1, DAB2IP, PTPRN, DUSP26, HLA-DPA1, LIN7B, SYT7, TMEM139, PPP1R14B, TAX1BP3, PROM2, SSH3, RHBDF1, POU2F3, ZFP36L2, SIGIRR, GMNN, NCK2, OSGIN1, KRT8, HLA-DRB5, TCN1, LPCAT2, FZD8, GSTP1, RASSF9, FGD2, RIPPLY2, TUBB4A, WFS1, SV2A, TESC, PSD, TMC6, SULT1C4, HLA-DQB1, PIGR, TRIM6, NKX2-2, TMEM63A, DNM2, NR6A1, RGS3, EPHB6, EFNA1, MTFP1, GRB7, HLA-DRB1, EDN2, SCNN1A, TMPRSS3, LRRC8E, IFITM3, TCEAL2, UGT2B15, SHMT1, LGALS9, MGAT4B, TXN, KCNQ4, HLA-DQA2, GNAO1, WDR72, RAB26, HLA-DMB, SYP, DUSP1, PF4, STAP2, HLA-DOA, SLC38A3, RHBDL2, RGS11, RCC2, TMSB4X, IER2, DCTPP1, PADI3, SLC47A1, TRIOBP, RRAS, MYT1L, RIMBP2, DNM1, RUNDC3A, UGT2B17, UNC13A, MUC20, HLA-DRA, NFASC, TSPYL2, SBK1, SPTBN4, GSTK1, PSORS1C1, PRSS21, HSPG2, ENPP2, RGMA, SRF

Column: 13059_2019_1713_MOESM2_ESM.xlsx-Eig_UP-Unnamed_18
Caption: regulatory changes that are invisible to current analytical approaches. Thus, we generated healthy and T**2**  MSigDB enrichments for gene sets with altered centrality. (XLSX 14300 kb)
Genes (105): DUSP1, SPNS2, RRAS, PIGR, DEFB1, FGD2, LPCAT2, ENPP2, TUBB4A, TCEAL2, HLA-DPA1, SPTBN4, LIN7B, ZNF90, NEUROD1, ZFP36L2, HLA-DRA, HLA-DRB1, RGS11, LARP1, HLA-DQB1, RCC2, PROM2, PADI3, GSTP1, TMPRSS3, TRIOBP, HLA-DQA2, KCNMA1, SFRP5, TESC, DUSP26, RILP, GATM, SRF, GSTK1, UNC13A, SCNN1A, SLC47A1, GRB7, TCN1, NKX2-2, HLA-DRB5, RIMBP2, FZD8, TMEM63A, WFS1, GPR108, KCNJ16, KRT8, RAB26, MTFP1, PRSS22, MGAT4B, HSPG2, NFASC, NR6A1, RALY, NCK2, SV2A, TXN, RGS3, PSD, PTPRN, TAX1BP3, TSPYL2, HLA-DOA, POU2F3, TMSB4X, PF4, RUNDC3A, RASSF9, IFITM3, TRIM6, IER2, SYT7, SCHIP1, SBK1, DNM2, EDN2, EPHB6, SIGIRR, RIPPLY2, MEIS3, PPP1R14B, MYT1, SHMT1, MUC20, EFNA1, SLC38A3, SYP, TMEM139, VEPH1, PYCARD, UGT2B17, WDR72, PRSS21, SSH3, HLA-DMB, LGALS9, PSME1, RGMA, GNAO1, UGT2B15, GMNN

Column: 13059_2019_1713_MOESM2_ESM.xlsx-Eig_UP-Unnamed_19
Caption: regulatory changes that are invisible to current analytical approaches. Thus, we generated healthy and T**2**  MSigDB enrichments for gene sets with altered centrality. (XLSX 14300 kb)
Genes (92): PRSS21, GATM, NCK2, PTPRN, LIN7B, RUNDC3A, TMC6, WDR72, MTFP1, LARP1, RGS3, KRT8, TRIM6, PSD, FGD2, NIBAN2, UNC13A, PROM2, HLA-DRB1, LPCAT2, RAB26, TMEM139, HLA-DQA2, IFITM3, RHBDF1, RRAS, SYT7, NR6A1, SCHIP1, TUBB4A, SYP, GRB7, SLC47A1, TESC, PIGR, PSME1, NEUROD1, SPTBN4, GSTP1, SV2A, SSH3, RILP, VWC2L, HLA-DRA, NFASC, TCEAL2, EFNA1, IER2, SPNS2, SBK1, LGALS9, GALNT4, MUC20, TMPRSS3, OSGIN1, RIMBP2, TMEM63A, SFRP5, SLC38A3, SHMT1, HLA-DPA1, SCNN1A, RCC2, TXN, SRF, RALY, MYT1, ENPP2, GNAO1, WFS1, RASSF9, RGS11, DUSP1, POU2F3, SULT1C4, MEIS3, TRIOBP, FRMD3, UGT2B15, HLA-DRB5, ZFP36L2, HSPG2, HLA-DQB1, HLA-DOA, STAP2, PF4, PYCARD, FZD8, NKX2-2, SIGIRR, KCNQ4, DNM2

Column: 13059_2019_1713_MOESM2_ESM.xlsx-Eig_UP-Unnamed_20
Caption: regulatory changes that are invisible to current analytical approaches. Thus, we generated healthy and T**2**  MSigDB enrichments for gene sets with altered centrality. (XLSX 14300 kb)
Genes (86): KRT8, SYP, WFS1, RGMA, TAX1BP3, RHBDL2, TMC6, HLA-DMB, TRIM6, SLC47A1, LPCAT2, TRIOBP, TSPYL2, RRAS, SBK1, LGALS9, VWC2L, UGT2B17, RIMBP2, HLA-DRB5, NR6A1, HLA-DQA2, PIGR, PROM2, PRSS22, SSH3, MYT1L, IFIT2, HLA-DPA1, NOVA1, UNC13A, MGAT4B, SCNN1A, SHMT1, NEUROD1, RGS11, TMEM63A, PTPRN, EDN2, PADI3, NCK2, SPNS2, TCEAL2, ZFP36L2, IFITM3, PSME1, UGT2B15, HSPG2, SV2A, TMPRSS3, SIGIRR, TCN1, HLA-DRA, TUBB4A, RAB26, KCNQ4, WDR72, MUC20, RHBDF1, SCHIP1, NKX2-2, RUNDC3A, FZD8, GSTP1, NFASC, SFRP5, GALNT4, PSORS1C1, GRB7, RILP, LRRC8E, SRF, SLC38A3, ENPP2, SYT7, HLA-DRB1, HLA-DQB1, TESC, PSD, SPTBN4, RCC2, PRSS21, FGD2, IER2, PF4, PYCARD

Column: 13059_2019_1713_MOESM2_ESM.xlsx-Eig_UP-Unnamed_21
Caption: regulatory changes that are invisible to current analytical approaches. Thus, we generated healthy and T**2**  MSigDB enrichments for gene sets with altered centrality. (XLSX 14300 kb)
Genes (77): SSH3, MEIS3, HLA-DOA, PSD, TMSB4X, TMEM63A, UNC13A, KCNJ16, FZD8, RRAS, KRT8, ENPP2, RHBDF1, HSPG2, UGT2B17, WFS1, SPNS2, PF4, RGS11, HLA-DQA2, SPTBN4, TUBB4A, RGS3, NEUROD1, IFITM3, PPP1R14B, NFASC, EPHB6, HLA-DRB1, SFRP5, TESC, LIN7B, GRB7, GSTP1, TCEAL2, PADI3, GALNT4, TRIOBP, HLA-DRB5, PTPRN, GNAO1, RGMA, RAB26, HLA-DRA, SCHIP1, SHMT1, SRF, OSGIN1, TRIM6, SV2A, ZBTB42, PSME1, ZFP36L2, MYT1, SIGIRR, SCNN1A, RILP, LPCAT2, LGALS9, NCK2, SLC38A3, TMC6, SYP, NR6A1, TSPYL2, PYCARD, SYT7, HLA-DQB1, RCC2, IFIT2, MUC20, TXN, NOVA1, KCNMA1, STAP2, TAX1BP3, NKX2-2

Column: 13059_2019_1713_MOESM2_ESM.xlsx-Eig_UP-Unnamed_22
Caption: regulatory changes that are invisible to current analytical approaches. Thus, we generated healthy and T**2**  MSigDB enrichments for gene sets with altered centrality. (XLSX 14300 kb)
Genes (70): GNAO1, POU2F3, KCNQ4, MYT1L, SLC38A3, TCN1, TMPRSS3, UNC13A, TRIOBP, HSPG2, WFS1, TMEM139, RGS11, SSH3, KCNJ16, PTPRN, RASSF9, RILP, SFRP5, PSD, RUNDC3A, FZD8, PF4, GRB7, LARP1, NEUROD1, NKX2-2, RGS3, RCC2, HLA-DRB1, RIMBP2, PYCARD, RGMA, SYP, LGALS9, RAB26, MEIS3, HLA-DRA, HLA-DQB1, NFASC, SPNS2, MUC20, TMEM63A, PROM2, TXN, SYT7, TMC6, KCNMA1, SRF, GATM, PSME1, TSPYL2, PIGR, RRAS, NR6A1, SPTBN4, IFITM3, TUBB4A, KRT8, SV2A, SIGIRR, IFIT2, ZBTB42, ZFP36L2, SHMT1, LRRC8E, TRIM6, NCK2, TESC, HLA-DRB5

Column: 13059_2019_1713_MOESM2_ESM.xlsx-Eig_UP-Unnamed_23
Caption: regulatory changes that are invisible to current analytical approaches. Thus, we generated healthy and T**2**  MSigDB enrichments for gene sets with altered centrality. (XLSX 14300 kb)
Genes (61): PIGR, SYT7, MEIS3, PTPRN, PSD, TUBB4A, SIGIRR, POU2F3, WFS1, RGMA, SBK1, VWC2L, PYCARD, RHBDF1, NEUROD1, KCNMA1, KCNQ4, GCOM1, TMPRSS3, MGAT4B, TRIOBP, HLA-DRA, RRAS, LRRC8E, NFASC, SHMT1, NKX2-2, PF4, RCC2, GRB7, TXN, SFRP5, NOVA1, SV2A, SRF, SYP, IFITM3, HLA-DMB, NCK2, LPCAT2, LGALS9, TSPYL2, UGT2B15, TAX1BP3, RILP, MUC20, RUNDC3A, SPTBN4, HLA-DRB5, KCNJ16, TMSB4X, HLA-DRB1, PROM2, KRT8, PSME1, TESC, RGS3, NR6A1, TRIM6, SULT1C4, ZFP36L2

Column: 13059_2019_1713_MOESM2_ESM.xlsx-Eig_UP-Unnamed_24
Caption: regulatory changes that are invisible to current analytical approaches. Thus, we generated healthy and T**2**  MSigDB enrichments for gene sets with altered centrality. (XLSX 14300 kb)
Genes (61): STAP2, RALY, IFIT2, HLA-DPA1, LRRC8E, TRIM6, UGT2B15, HLA-DMB, SRF, RASSF9, RGS3, SV2A, RHBDF1, NKX2-2, GSTP1, NR6A1, PIGR, SYT7, KCNMA1, TMEM63A, PSME1, WFS1, TAX1BP3, PF4, TRIOBP, NEUROD1, TSPYL2, LGALS9, SHMT1, TUBB4A, SLC38A3, PROM2, PPP1R14B, SFRP5, POU2F3, HLA-DRB5, SSH3, RRAS, TMSB4X, RIPPLY2, TXN, TESC, RUNDC3A, RGMA, LARP1, TCN1, MUC20, SYP, PTPRN, HLA-DRB1, NFASC, PSD, SPTBN4, MGAT4B, PYCARD, NCK2, RCC2, KCNQ4, SPNS2, KRT8, RGS11

Column: 13059_2019_1713_MOESM2_ESM.xlsx-Eig_UP-Unnamed_25
Caption: regulatory changes that are invisible to current analytical approaches. Thus, we generated healthy and T**2**  MSigDB enrichments for gene sets with altered centrality. (XLSX 14300 kb)
Genes (55): RGMA, NOVA1, SRF, KCNJ16, HLA-DRB5, NR6A1, TUBB4A, HLA-DQA2, PF4, SLC38A3, NCK2, LGALS9, RUNDC3A, WFS1, KCNQ4, SV2A, TMPRSS3, TMEM63A, SYP, MUC20, TESC, ZFP36L2, SFRP5, TSPYL2, PIGR, PPP1R14B, PROM2, SPTBN4, TRIM6, SCNN1A, STAP2, TAX1BP3, PYCARD, NKX2-2, KCNMA1, RASSF9, RGS3, RGS11, TXN, PTPRN, MEIS3, HLA-DOA, IFIT2, IFITM3, NFASC, RHBDF1, UGT2B17, MYT1, LRRC8E, SSH3, RCC2, UNC13A, SPNS2, RILP, SYT7

Column: 13059_2019_1713_MOESM2_ESM.xlsx-Eig_UP-Unnamed_26
Caption: regulatory changes that are invisible to current analytical approaches. Thus, we generated healthy and T**2**  MSigDB enrichments for gene sets with altered centrality. (XLSX 14300 kb)
Genes (53): PSD, RHBDF1, MEIS3, HLA-DPA1, RGS3, RILP, SPTBN4, SSH3, KCNQ4, NEUROD1, ZFP36L2, KRT8, SHMT1, TRIOBP, RIMBP2, TESC, IFIT2, LIN7B, PPP1R14B, TXN, TMEM63A, RAB26, SIGIRR, PYCARD, PSME1, KCNMA1, SCNN1A, TRIM6, SYT7, TMSB4X, RCC2, SFRP5, SV2A, TUBB4A, HLA-DQB1, UNC13A, IFITM3, WFS1, SPNS2, SYP, TAX1BP3, SRF, STAP2, UGT2B15, TMEM139, NKX2-2, PF4, PROM2, TMPRSS3, NCK2, RGMA, RRAS, HSPG2

Column: 13059_2019_1713_MOESM2_ESM.xlsx-Eig_UP-Unnamed_27
Caption: regulatory changes that are invisible to current analytical approaches. Thus, we generated healthy and T**2**  MSigDB enrichments for gene sets with altered centrality. (XLSX 14300 kb)
Genes (48): SRF, MUC20, SYT7, RGMA, PROM2, NEUROD1, SIGIRR, RILP, KRT8, WFS1, TMEM139, SYP, UGT2B17, SFRP5, TUBB4A, TCEAL2, WDR72, SCNN1A, NKX2-2, TRIOBP, LGALS9, IFITM3, PTPRN, RUNDC3A, HLA-DQA2, TAX1BP3, PYCARD, UNC13A, RAB26, NR6A1, SV2A, LPCAT2, RIMBP2, SPTBN4, TMSB4X, POU2F3, PF4, MGAT4B, RRAS, KCNQ4, PSME1, RGS11, HLA-DRA, RASSF9, SULT1C4, TRIM6, SLC47A1, TXN

Column: 13059_2019_1713_MOESM2_ESM.xlsx-Eig_UP-Unnamed_28
Caption: regulatory changes that are invisible to current analytical approaches. Thus, we generated healthy and T**2**  MSigDB enrichments for gene sets with altered centrality. (XLSX 14300 kb)
Genes (36): HLA-DQB1, TESC, RUNDC3A, SLC38A3, UNC13A, PTPRN, TMPRSS3, SFRP5, VWC2L, PSD, RILP, RASSF9, PADI3, SPTBN4, SRF, WFS1, NEUROD1, HLA-DRB1, MGAT4B, PYCARD, TRIM6, SCNN1A, KRT8, TUBB4A, SPNS2, TRIOBP, TAX1BP3, NCK2, OSGIN1, TXN, RGS11, SV2A, PIGR, PF4, TMC6, LGALS9

Column: 13059_2019_1713_MOESM2_ESM.xlsx-Eig_UP-Unnamed_29
Caption: regulatory changes that are invisible to current analytical approaches. Thus, we generated healthy and T**2**  MSigDB enrichments for gene sets with altered centrality. (XLSX 14300 kb)
Genes (37): NEUROD1, WFS1, TRIOBP, SIGIRR, UNC13A, TAX1BP3, VWC2L, NIPAL1, POU2F3, RCC2, RGS11, SFRP5, PPP1R14B, SLC38A3, RGS3, PF4, HLA-DRA, SYT7, PRSS22, TMEM63A, RGMA, SPTBN4, TSPYL2, TMSB4X, SV2A, MUC20, TXN, TMPRSS3, RILP, HLA-DRB5, TRIM6, PYCARD, RAB26, RHBDF1, PSME1, SRF, TESC

Column: 13059_2019_1713_MOESM2_ESM.xlsx-Eig_UP-Unnamed_30
Caption: regulatory changes that are invisible to current analytical approaches. Thus, we generated healthy and T**2**  MSigDB enrichments for gene sets with altered centrality. (XLSX 14300 kb)
Genes (33): ZFP36L2, NKX2-2, UGT2B15, TUBB4A, NCK2, NR6A1, RGS3, VWC2L, PYCARD, STAP2, RGS11, TMEM63A, PRSS22, RIMBP2, SV2A, SLC38A3, TRIOBP, SYP, LARP1, TXN, TESC, HLA-DRB1, RHBDF1, WFS1, SRF, SSH3, PIGR, TRIM6, SCNN1A, RHBDL2, ZBTB42, PSD, PSME1

Column: 13059_2019_1713_MOESM2_ESM.xlsx-Eig_UP-Unnamed_31
Caption: regulatory changes that are invisible to current analytical approaches. Thus, we generated healthy and T**2**  MSigDB enrichments for gene sets with altered centrality. (XLSX 14300 kb)
Genes (27): UGT2B17, PF4, RGS3, SIGIRR, WDR72, TXN, TESC, VWC2L, RALY, PYCARD, TRIM6, PSD, UNC13A, SPNS2, SYT7, RCC2, ZBTB42, SFRP5, HLA-DRB5, LGALS9, RRAS, PTPRN, PPP1R14B, SCNN1A, WFS1, SRF, SYP

Column: 13059_2019_1713_MOESM2_ESM.xlsx-Eig_UP-Unnamed_32
Caption: regulatory changes that are invisible to current analytical approaches. Thus, we generated healthy and T**2**  MSigDB enrichments for gene sets with altered centrality. (XLSX 14300 kb)
Genes (22): MEIS3, SPTBN4, RUNDC3A, WFS1, PYCARD, STAP2, TESC, VWC2L, TXN, TMSB4X, SIGIRR, RAB26, RALY, ZBTB42, UNC13A, SLC38A3, IFIT2, PSME1, SYT7, SFRP5, RGS11, RGMA

Column: 13059_2019_1713_MOESM2_ESM.xlsx-Eig_UP-Unnamed_33
Caption: regulatory changes that are invisible to current analytical approaches. Thus, we generated healthy and T**2**  MSigDB enrichments for gene sets with altered centrality. (XLSX 14300 kb)
Genes (14): WFS1, IFITM3, TESC, RILP, PTPRN, RAB26, SPNS2, RASSF9, VWC2L, SPTBN4, STAP2, TRIM6, RGS3, MUC20

Column: 13059_2019_1713_MOESM2_ESM.xlsx-Eig_UP-Unnamed_34
Caption: regulatory changes that are invisible to current analytical approaches. Thus, we generated healthy and T**2**  MSigDB enrichments for gene sets with altered centrality. (XLSX 14300 kb)
Genes (15): RRAS, TXN, LGALS9, RUNDC3A, STAP2, TMPRSS3, TRIM6, RHBDF1, RGMA, PYCARD, TESC, SYT7, TAX1BP3, NCK2, TUBB4A

Column: 13059_2019_1713_MOESM2_ESM.xlsx-Eig_UP-Unnamed_35
Caption: regulatory changes that are invisible to current analytical approaches. Thus, we generated healthy and T**2**  MSigDB enrichments for gene sets with altered centrality. (XLSX 14300 kb)
Genes (12): SPTBN4, RGS3, NCK2, TESC, RGMA, RUNDC3A, TMC6, SHMT1, TRIM6, TXN, UNC13A, PF4

Column: 13059_2019_1713_MOESM2_ESM.xlsx-Eig_UP-Unnamed_36
Caption: regulatory changes that are invisible to current analytical approaches. Thus, we generated healthy and T**2**  MSigDB enrichments for gene sets with altered centrality. (XLSX 14300 kb)
Genes (10): PF4, WFS1, TRIM6, PSME1, RUNDC3A, SCNN1A, SHMT1, TSPYL2, SRF, SIGIRR

Column: 13059_2019_1713_MOESM2_ESM.xlsx-Eig_UP-Unnamed_37
Caption: regulatory changes that are invisible to current analytical approaches. Thus, we generated healthy and T**2**  MSigDB enrichments for gene sets with altered centrality. (XLSX 14300 kb)
Genes (9): PYCARD, ZBTB42, SRF, SPTBN4, TAX1BP3, TXN, PIGR, SCNN1A, TSPYL2

Column: 13059_2019_1713_MOESM2_ESM.xlsx-Eig_UP-Unnamed_38
Caption: regulatory changes that are invisible to current analytical approaches. Thus, we generated healthy and T**2**  MSigDB enrichments for gene sets with altered centrality. (XLSX 14300 kb)
Genes (10): UNC13A, SRF, TXN, STAP2, SYP, PPP1R14B, WFS1, TESC, SIGIRR, SV2A

Column: 13059_2019_1713_MOESM2_ESM.xlsx-Eig_UP-Unnamed_39
Caption: regulatory changes that are invisible to current analytical approaches. Thus, we generated healthy and T**2**  MSigDB enrichments for gene sets with altered centrality. (XLSX 14300 kb)
Genes (7): TESC, SLC38A3, TAX1BP3, TRIM6, SYT7, WFS1, PSME1

Column: 13059_2019_1713_MOESM2_ESM.xlsx-Eig_UP-Unnamed_41
Caption: regulatory changes that are invisible to current analytical approaches. Thus, we generated healthy and T**2**  MSigDB enrichments for gene sets with altered centrality. (XLSX 14300 kb)
Genes (6): TSPYL2, TUBB4A, ZFP36L2, WFS1, SV2A, RILP

Column: 13059_2019_1713_MOESM2_ESM.xlsx-Eig_DN-Unnamed_9
Caption: regulatory changes that are invisible to current analytical approaches. Thus, we generated healthy and T**2**  MSigDB enrichments for gene sets with altered centrality. (XLSX 14300 kb)
Genes (403): RBPJ, NFE2L3, PIEZO1, WWC1, TST, TBC1D16, MARVELD3, FA2H, POLD4, CES2, EIF2AK3, POLE4, PALM3, OGFRL1, RRAD, TLR3, HES6, OCLN, CBLC, MPST, EZH2, SERPINA3, ARHGEF19, CEBPD, CFI, AVPI1, VWA2, TK1, SMAGP, RHOD, CEBPA, TTC7A, ATP10B, CCN1, LRG1, TMEM102, ABCC6, CCNO, TRABD, IL27RA, CA12, DPP3, FOSL2, NR5A2, ANKRD30BL, TSKU, FZD5, FOXC1, ASL, ANKS6, POLD1, ZBTB7B, SAMHD1, EHD4, RTN4R, MICALL1, ARSD, CXCL2, DAG1, IL15RA, GNG2, KCNQ1, SMARCD2, HHLA2, DUSP4, CD24, CHRDL2, RASGRP3, SNX33, EPHA1, ANPEP, SLC25A37, PTPN14, CDK9, PGGHG, DOK7, TRIM5, LARGE1, TANC1, SLC16A7, DDX43, SMAD1, METRNL, GPR160, RIPK3, MET, MKNK1, AKR1C2, GARIN4, DOCK5, ITPRID2, PIWIL4, EPN3, CAMKK2, ZMIZ2, ITGB6, REEP6, PLEK2, PLA2G10, MERTK, CA9, SPATA13, ERBB3, GJB1, TET3, SLC19A1, CBX4, CREB3L1, BCL3, NOL6, ONECUT1, FDXR, SP100, NRG4, ADD3, NINJ1, GPRIN2, NPAS2, SH2D3A, AMBP, LRRK1, GSTA1, DUSP16, ODAM, MTR, EPOP, UBD, HMGA1, ARHGEF10, DECR2, BDKRB1, PTPRH, APOBEC3B, LAMP3, EPHB4, H6PD, RAB11FIP4, NEDD4, LNX2, RNASE1, CC2D1A, AKR1C3, TP53I3, CCDC68, RAB27B, FRMD8, PSTPIP2, HLA-DMA, TCIRG1, DDX11, ORAI1, MUC1, CNN2, OSBPL3, BAP1, PACS1, TARBP2, GPRC5A, GPRC5C, TNFRSF10A, GATC, MYBBP1A, PRSS16, PLBD1, SECTM1, PYGL, PPRC1, NHSL3, IRF5, SMAD6, CADPS2, MLEC, CLCF1, CTDSP1, SPTBN5, SLC41A1, FGFRL1, IDE, KANK2, PSMB10, OTX1, TJP1, PRKCSH, ACOT9, MSRA, STK17A, ZFP36L1, GYS1, ADAP1, H1-0, UBA7, SGSH, PLEKHN1, RELB, ITPKA, MOCOS, SEL1L3, CHRNA7, SAV1, IL1R2, AKAP13, PMEL, CAMK1D, RIMS3, WDR77, OVOL1, GPT, IGSF9, EXOSC5, CHMP4C, NEDD4L, SPRY1, PAQR7, MYZAP, DAZAP1, OTC, E2F3, NOSTRIN, ZFHX3, MMP14, PROX1, CPM, ARL14, APBA2, BCL2L15, ACSS1, BTN2A2, CTNND1, F2RL1, YAP1, TPBG, GALNT6, ITGA6, CYP3A5, FBXO25, NGEF, GULP1, SMPDL3B, NFATC1, EGFR, BAZ1A, GFUS, FBP1, SLC22A9, KLF6, MGAT5, ATP11B, HTR3A, PIERCE1, HPD, C3, SLC9A1, EIF4G1, GDF15, POU2AF1, PRDM16, SLC25A15, POLR2H, DIAPH1, SEMA4G, JUN, TGIF2, SERPINA4, HUNK, ALDOB, PIP5K1B, SIPA1, PHYHD1, LYPD6B, IQSEC2, PPARD, UGT1A6, BCL2L14, RHOU, TNFRSF10B, CDH1, GALM, CDC6, LTF, RETSAT, CRY2, C9orf152, RBM38, TPD52L1, ZBTB16, CHAF1A, DNASE1, ACAA1, TRAF4, IQGAP2, SERPINB1, C3orf52, NFKB2, C4BPB, ATF3, LRRN1, DLG3, ZNF444, ZYX, SLC35E1, GPC1, SMO, LYN, TC2N, ERVMER34-1, MYO1C, OTUD7B, MICA, BICDL2, SULT1A2, SRPK1, MICB, RPS6KB2, TCF3, KIF1C, KCNK15, ACY3, CCDC24, TMPRSS2, ZNF710, SLC22A23, TRIM45, TM4SF1, BCL2L12, RAF1, BBC3, MCCC1, CDC42EP5, ALPK1, CILK1, PLA2G1B, PDP1, BDH2, ARHGEF1, CTSE, NET1, TRIM31, TP53I11, CCDC69, ENC1, SMARCD1, TRPM4, FHIP1A, DUSP22, EDN1, HOMER3, GALNT7, OASL, TCIM, MGLL, USP54, SHANK2, CCNE1, PBLD, CES3, MPV17L, ATP8B1, ATP11A, PPM1J, SKA3, GSTA3, MAPK6, ESRP2, NUDT8, TRAF7, PHETA1, FMO5, ARRB2, LSR, NME2, IL17RE, TMEM97, LGR4, KLRF1, HAMP, SLC26A9, CYBA, C4A, VTN, CFB, AKR1B10, AKR1C1, TNNI2, HCFC1, LMO4, KLF4, UBE2U, RNF144B, SGK1, MACC1, OSMR, ENTPD8, ATP11C, E2F1, ZNF704, HDAC11, GSTA2, DNMBP, AHCY, LGALS2, NDOR1, FAM107B, IL32

Column: 13059_2019_1713_MOESM2_ESM.xlsx-Eig_DN-Unnamed_10
Caption: regulatory changes that are invisible to current analytical approaches. Thus, we generated healthy and T**2**  MSigDB enrichments for gene sets with altered centrality. (XLSX 14300 kb)
Genes (412): DUSP22, MICB, RNASE1, TRABD, SMO, KLRF1, MSRA, NET1, SULT1A2, ZNF444, BCL3, H6PD, TCEA3, SERPINA3, PIEZO1, TRPM4, ARHGEF19, TJP1, LRG1, SEL1L3, CTNND1, SPATA13, CDH1, SNX33, MICA, CDK9, NFE2L3, SHANK2, BAZ1A, METRNL, GPC1, TARBP2, AKAP13, VWA2, RIMS3, ITPKA, ZBTB16, LYN, EXOSC5, SIPA1, IL32, AMBP, DAZAP1, RELB, STK17A, ADD3, BTN2A2, CFI, TCF3, LNX2, NEDD4L, NR5A2, GSTA1, GPRC5C, ERVMER34-1, FGFRL1, IL27RA, MTR, ATP11B, MMP14, ZNF598, NGEF, MGAT5, TP53I3, BCL2L14, ZFHX3, TRIM5, WWC1, SMAGP, MET, OSBPL3, DDX43, KCNQ1, HES6, DUSP16, RAF1, USP54, CEBPD, AKR1B10, PGGHG, APOBEC3B, DAG1, SLC9A1, OASL, PIERCE1, ORAI1, IL1R2, PLEK2, RIPK3, TMCO4, RAB27B, CCN1, EPHB4, HLA-DMA, POLD4, DNASE1, OSMR, ACOT9, FA2H, ACY3, ANPEP, SAV1, GYS1, EDN1, RASEF, TRAF4, ZFP36L1, TM4SF1, ENTPD8, DDX11, GPRC5A, PTPRH, ALDOB, C4BPB, C3, PIWIL4, SLC25A15, UGT1A6, SLC19A1, PSTPIP2, SMAD6, PYGL, CHMP4C, POU2AF1, LARGE1, TRIM45, BDKRB1, CHRNA7, CBLC, POLE4, CAMK1D, IRF5, ACSS1, RHOD, SLC25A37, TNFRSF10B, GSTA2, CRY2, ARSD, NOSTRIN, TET3, ENC1, SERPINB1, PPRC1, SMARCD1, MKNK1, PIP5K1B, CCDC68, TSKU, RASGRP3, ASL, MARVELD3, CTDSP1, CNN2, ITPRID2, PLA2G1B, PTPN14, MERTK, TCIM, FMO5, FBP1, SRPK1, UBA7, ONECUT1, LGALS2, PRSS16, BBC3, SP110, LAMP3, SMPDL3B, ADAP1, PPM1J, ZNF311, ANKS6, PAQR7, GDF15, MYZAP, UBE2U, ARHGEF1, HMGA1, OTC, CPM, FBXO25, IDE, MYO1C, RBPMS2, MGLL, GFUS, CXCL2, MACC1, OCLN, TK1, ALPK1, ZMIZ2, OTUD7B, PROX1, FAM107B, SLC22A23, NFATC1, GPT, CHAF1A, FDXR, ATP11C, ZNF710, LMO4, SEMA4G, RNF144B, NRG4, PACS1, RRAD, NOL6, IL15RA, SKA3, DPP3, PALM3, BDH2, ESRP2, PRR15, C9orf152, OVOL1, RTN4R, MPV17L, CES3, GNG2, FOSL2, AKR1C1, CLCF1, YDJC, NPAS2, ZNF704, CCNO, KLF6, ATP11A, PLEKHN1, GPR160, LSR, TRIM31, MPST, DOK7, CEBPA, C3orf52, EHD4, DECR2, NDOR1, SP100, ODAM, PPARD, TP53I11, CYP3A5, KANK2, EZH2, DLG3, ZBTB7B, GULP1, PRKCSH, BCL2L15, F2RL1, DOCK5, ZNF215, SLC35E1, IQGAP2, CFB, TPBG, ARL14, HAMP, RETSAT, CAMKK2, NINJ1, ITGB6, ARRB2, SGK1, CD24, POLD1, GPRIN2, TBC1D16, PLBD1, C4A, SPRY1, ACAA1, MCCC1, GARIN4, REEP6, AKR1C3, TST, CCDC24, HPD, SLC16A7, LTF, DNMBP, JUN, EPHA1, CDC6, MLEC, PMEL, CA9, EPN3, TPST2, MICALL1, EPOP, ATF3, PRDM16, NME2, KIF1C, OTX1, KLF4, FOXC1, ZYX, YAP1, SECTM1, RBPJ, TNFRSF10A, TLR3, CTSE, SH2D3A, PLA2G10, TMEM102, NFKB2, LGR4, MAPK6, RGL4, SPTBN5, TMPRSS2, ATP10B, RHOU, IGSF9, TPD52L1, PHYHD1, PSMB10, ARHGEF10, CC2D1A, EGFR, NHSL3, AKR1C2, FZD5, GALM, EIF4G1, HHLA2, VTN, DUSP4, E2F3, HOMER3, SH2D4A, NEDD4, APBA2, GALNT7, CCNE1, OGFRL1, TGIF2, FRMD8, SAMHD1, LYPD6B, AHCY, TRAF7, SLC26A9, FHIP1A, HUNK, CCDC69, CREB3L1, TNNI2, SLC41A1, BICDL2, TANC1, CES2, CA12, EIF2AK3, DIAPH1, CBX4, H1-0, RBM38, CYBA, BCL2L12, TMEM97, UBD, CILK1, CADPS2, HTR3A, BAP1, RPS6KB2, POLR2H, GJB1, SMARCD2, MYBBP1A, IL17RE, ERBB3, GSTA3, SERPINA4, KCNK15, PHETA1, SGSH, LRRN1, MUC1, HCFC1, MOCOS, SLC22A9, GALNT6, RAB11FIP4, PDP1, ATP8B1, ITGA6, IQSEC2, AVPI1, CDC42EP5, LRRK1, TCIRG1, GATC, HDAC11, SMAD1, E2F1, WDR77, TC2N, PBLD, CHRDL2

Column: 13059_2019_1713_MOESM2_ESM.xlsx-Eig_DN-Unnamed_11
Caption: regulatory changes that are invisible to current analytical approaches. Thus, we generated healthy and T**2**  MSigDB enrichments for gene sets with altered centrality. (XLSX 14300 kb)
Genes (410): RHOD, NRG4, ITPKA, MERTK, ARL14, GPRC5C, TCIRG1, LGALS2, ARRB2, AVPI1, ALDOB, CBLC, GSTA3, LMO4, OVOL1, TMC7, TMEM220, TARBP2, BBC3, NET1, ENC1, MAPK6, FBXO25, LYPD6B, TMCO4, MKNK1, CHAF1A, KCNK15, TANC1, NINJ1, RASEF, TPST2, C3, OASL, SPATA13, CYP3A5, MARVELD3, DIAPH1, YAP1, SLC25A15, DAG1, NUDT8, MSRA, IL32, PROX1, ZBTB7B, ATP11B, GPT, TMPRSS2, CPM, ZNF311, NGEF, LRRN1, RBPMS2, IDE, SP110, CAMKK2, CEBPD, GPC1, HPD, PYGL, ESRP2, ZBTB16, H6PD, SMAD6, USP54, NEDD4L, OSBPL3, OCLN, EPN3, SGSH, ATP11A, F2RL1, GALNT6, NR5A2, FOSL2, DUSP4, DLG3, PLA2G10, WDR77, FDXR, PHETA1, TST, IL1R2, IL27RA, LSR, MYZAP, SIPA1, POU2AF1, AKAP13, MPST, CES2, PALM3, CCDC69, DDX43, PLBD1, SMAD1, SERPINA3, HHLA2, FOXC1, EGFR, SLC16A7, ADD3, TPD52L1, BDKRB1, AKR1B10, MGAT5, IGSF9, DUSP22, ERBB3, ZNF710, TET3, ATP8B1, DDX11, SMARCD2, OTC, ONECUT1, C4A, CA9, RIPK3, SLC25A37, SAMHD1, PDP1, MPV17L, CYBA, TP53I3, SAV1, CREB3L1, ANKS6, EDN1, ARSD, ZFHX3, PTPN14, H1-0, HUNK, CHRDL2, CD24, SKA3, RIMS3, TRIM31, BAZ1A, LARGE1, SLC9A1, EHD4, MYBBP1A, BAP1, TNFRSF10B, LGR4, SEMA4G, TRIM45, FAM107B, CADPS2, AKR1C2, SH2D3A, CDK9, TRABD, IRF5, TMEM97, EXOSC5, RPS6KB2, SLC41A1, ZNF444, KIF1C, PACS1, PBLD, SPRY1, E2F1, MTR, TSKU, SLC19A1, CCNO, BTN2A2, GPR160, TRAF4, CTSE, FZD5, ATP11C, GYS1, YDJC, ITGB6, OTX1, ATP10B, CDH1, SHANK2, SH2D4A, CEBPA, TCEA3, RETSAT, CFI, MET, ARHGEF19, IL15RA, MOCOS, DNASE1, OGFRL1, MICB, PRKCSH, NDOR1, ZYX, ODAM, AMBP, CFB, CLCF1, RNASE1, LNX2, GALM, CDC42EP5, TJP1, DECR2, PMEL, SRPK1, C9orf152, PGGHG, RELB, SMARCD1, PLA2G1B, MGLL, POLD4, CAMK1D, PTPRH, MMP14, RBPJ, GNG2, GPRC5A, PRDM16, CHMP4C, GDF15, LYN, PAQR7, PPARD, TRIM5, TGIF2, C4BPB, TCF3, TPBG, IQGAP2, ITPRID2, MICA, DAZAP1, AHCY, TLR3, EPHA1, KCNQ1, WWC1, GULP1, HAMP, GATC, PSTPIP2, CDC6, VWA2, RAB27B, CNN2, ASL, SMO, SNX33, ARHGEF1, EPHB4, OSMR, SULT1A2, FA2H, VTN, BCL3, OTUD7B, GALNT7, BCL2L12, AKR1C1, SMPDL3B, PSMB10, PIWIL4, TMEM102, CCNE1, GSTA2, NME2, EPOP, CILK1, KLF4, TTC7A, BCL2L14, TP53I11, CCN1, DOK7, CHRNA7, SERPINB1, SMAGP, APBA2, CTNND1, SECTM1, LRG1, LAMP3, NFATC1, GARIN4, LTF, FGFRL1, UBD, MYO1C, PHYHD1, BCL2L15, SLC35E1, ITGA6, GSTA1, ARHGEF10, RBM38, METRNL, EIF4G1, CA12, HMGA1, SLC26A9, GPRIN2, RASGRP3, HCFC1, TCIM, MCCC1, DPP3, TC2N, HDAC11, HLA-DMA, APOBEC3B, ZMIZ2, SLC22A23, GFUS, HES6, PRR15, RGL4, TRPM4, E2F3, ZNF704, MACC1, GJB1, CBX4, DNMBP, KLRF1, DUSP16, PRSS16, RAF1, REEP6, CC2D1A, FRMD8, ENTPD8, ZFP36L1, CRY2, POLD1, CCDC24, HTR3A, POLE4, POLR2H, CCDC68, ALPK1, PLEKHN1, SLC22A9, NFKB2, FHIP1A, RTN4R, TM4SF1, NOSTRIN, CES3, PIP5K1B, FBP1, ANPEP, UBA7, PIERCE1, TK1, BICDL2, TRAF7, NPAS2, MLEC, CTDSP1, ATF3, SEL1L3, DOCK5, PIEZO1, RHOU, EZH2, ERVMER34-1, NHSL3, PLEK2, UBE2U, CXCL2, IL17RE, BDH2, MUC1, UGT1A6, HOMER3, STK17A, ORAI1, EIF2AK3, NEDD4, NFE2L3, NOL6, TNFRSF10A, C3orf52, AKR1C3, SPTBN5, RAB11FIP4, ZNF598, TBC1D16, LRRK1, RRAD, KLF6, SP100, IQSEC2, PPRC1, FMO5, MICALL1, TNNI2, SERPINA4, JUN, SGK1, KANK2, RNF144B, PPM1J
